Source: Rummagene, which extracts columns of genes from supplementary tables. Genes are given as human symbols even where the study used another organism, and not in the table's order.

Genes (6): HSPD1, HSPE1, NLRP3, SIRT2, SIRT7, TCEAL1
Column: ACEL-19-e13241-s004.docx-0-Gene
Caption: sample and was calculated using the ΔCt method. Primer sets are listed in Table **S1**  Click here for additional data file

Paper: PMC7576247
